Paper: PMC10592925
Source: Rummagene, which extracts columns of genes from supplementary tables. Genes are given as human symbols even where the study used another organism, and not in the table's order.

Column: media-4.csv--ensembl_gene_id; media-4.csv--external_gene_name
Caption: upregulated in asymptomatic cardiomyopathy compared to patients with no evidence of cardiomyopathy (Fig 2c–d, **Table S3**)
Genes (23): FBXO7 OAZ1 GDE1 MID1IP1 MPZL1 IMPA2 RMND5A PPM1F LYL1 STRN4 BCL2L1 HBQ1 RAB1B TOLLIP GPX1 NCOA4 RHOB SIAH2 SGK1 TIMP1 FOS BBC3 BSG

Column: media-3.csv--ensembl_gene_id
Caption: upregulated and 21 downregulated in early CCC compared to indeterminate stage individuals (Fig. 2a–b, **Table S2**)
Genes (39): CD86 HLA-DOA PDZD4 HLA-DRB1 ERV3-1 S1PR1 TDRD9 MRAS HLA-DQB1 MPZL3 MYO1E GPR55 ACKR3 CD300C AGAP1 DBN1 LRFN2 EPS8 TMEM63C CD1A MMP17 SYTL2 BTNL8 EGR1 GGT5 DRC1 UAP1L1 SAPCD2 PF4V1 FAM131B NOD2 KLRC2 KLRB1 HECW2 PLEKHF1 DAAM2 LDHD FLT4 CYP4F22

Column: media-3.csv--external_gene_name
Caption: upregulated and 21 downregulated in early CCC compared to indeterminate stage individuals (Fig. 2a–b, **Table S2**)
Genes (40): ACKR3 TMEM63C S1PR1 EPS8 AGAP1 HLA-DOA SAPCD2 KLRC2 HECW2 MPZL3 MYO1E CD86 DBN1 FLT4 TDRD9 KLRB1 HLA-DQB1 MRAS ZNF117 PDZD4 UAP1L1 NOD2 HLA-DRB1 PLEKHF1 PF4V1 BTNL8 MMP17 LDHD GGT5 CD300C DAAM2 DRC1 CD1A SYTL2 FAM131B GPR55 LRFN2 ERV3-1 EGR1 CYP4F22
